Paper: PMC11151107
Source: Rummagene, which extracts columns of genes from supplementary tables. Genes are given as human symbols even where the study used another organism, and not in the table's order.

Column: mbc-35-ar74-s003.xlsx-Sheet1-Gene
Genes (86): SQSTM1 CLU MIS12 BAG3 SUPT6H PIGT HSPA13 TMEM50B PPP1R15A UFM1 MBNL2 EIF4H RPL13 SOD2 HSPH1 CARS1 SLC39A14 STT3A CEBPB RBM42 SRP19 ME1 RNF181 B2M STARD4 MRPL9 HSPA1A HERPUD1 CHMP4B SERPINH1 TRIB3 UGDH ATF4 UBE2D3 GCLC PDIA4 SUMO1 HSPB1 HYOU1 ERP44 SRPRB HSPA1B DNAJB4 PDIA6 CALR ANAPC5 HSPA4L PRDX1 THRAP3 YARS1 IER5 HSPD1 LMAN1 WARS1 UFC1 SOD1 TXN MANF DNAJB11 NQO1 HSP90AA1 PSMB1 DNAJC10 DDIT4 HSD17B7 HSPA5 DNAJB9 ATF3 GUSB GCLM SSR3 TXNRD1 GADD45A SSBP1 RPLP0 GSR BTG2 OSTC SSR1 DNAJB1 DERL2 SEL1L ATF6 DDIT3 HNRNPK CRELD2
